Gene lists read by software from the paper's tables and supplementary files (Rummagene). Names were converted to human gene symbols, whatever the organism studied; row order is not kept.

Genes (5): HPRT1, CD163, KCNN4, MRC1, STAT6
Column: fncel-08-00183.nxml--Gene
Caption: Table **1**  Target sequences used to design probe sets for multiplexed gene expression analysis (NanoString nCounterTM)CD163HPRT1IL-4RαKCNN4MRC1STAT6

Paper: PMC4077126
